Paper: PMC11601891
Gene lists read by software from the paper's tables and supplementary files (Rummagene). Names were converted to human gene symbols, whatever the organism studied; row order is not kept.

Column: jciinsight-9-170532-s306.pdf-2-Mouse_id
Genes (6): C2, C3, C4A, C5, C6, C7

Column: jciinsight-9-170532-s308.xlsx-2B-Unnamed_1
Genes (20): AREG, CCL2, CCL26, CSF2, CXCL1, CXCL5, EREG, FAS, FGF2, IGF1, IGFBP6, IL1A, IL1B, IL6, INHBA, MMP1, MMP10, MMP3, PTGES, S100A9

Column: jciinsight-9-170532-s308.xlsx-2B-Unnamed_4
Genes (20): ANG, CCL2, CCL26, FASN, GMFG, ICAM3, IGF1, IGFBP2, IGFBP6, IL1B, INHA, ITPKA, MIF, NAP1L4, PAEP, PLAUR, PTGES, S100A9, TGFB1, TUBGCP2

Column: jciinsight-9-170532-s308.xlsx-2B-Unnamed_7
Genes (20): CCL2, CCL26, CD9, CXCL5, FAS, FGF2, FGF7, IGF1, IGFBP6, IL1A, IL1B, INHBA, JUN, MMP1, MMP10, MMP2, PAEP, PTGES, S100A9, TIMP2

Column: jciinsight-9-170532-s308.xlsx-2B-Unnamed_10
Genes (20): AREG, CCL2, CCL26, CSF2, CXCL5, ICAM1, IGF1, IGFBP6, IL1A, IL1B, INHBA, MMP1, MMP10, MMP3, NRG1, PAEP, PLAUR, PTGES, S100A9, TIMP2
